Paper: PMC8114714
Source: Rummagene, which extracts columns of genes from supplementary tables. Genes are given as human symbols even where the study used another organism, and not in the table's order.

Column: 12864_2021_7672_MOESM1_ESM.docx-0-Gene_name
Caption: differential expressed genes (DEGs) after Benjamini-Hochberg correction, padj < 0.05 are shown in Table **1**  Additional file 1: Table S1. The list of differential expressed genes for males versus females in subcutaneous adipose tissue
Genes (34): SPARC, AXIN2, HNF4A, VGLL3, BCAS1, BPGM, HYDIN, TDRD5, SLC2A12, CITED1, NTN4, LPIN1, SLIT1, PNPLA3, GPR153, ITIH5, PMEL, GALNT13, COL22A1, SULT1B1, DPT, SLITRK5, FGF1, CYP27A1, HLA-DMA, KCNK3, MT-ND6, ERICH4, BLVRB, SLC67A1, GM2A, CLGN, SPTB, PLXDC1

Column: 12864_2021_Article_7672.nxml--Gene_1
Caption: to four different centrality criteria (Degree, EcCentrity, EPC, and MNC) are shown in Table **3**  The list of top 10 genes identified for six (A-F) group comparisonsTTKAURKBNDC80AURKAKIF2CMELKPBKCENPNEXO1ASF1BNIPAL4RPH3ACCDC39HKDC1TTNHHIPCNTNAP5ROBO3USH2ATKTL1ENSOARG00000019688RSL24D1ENSOARG00000008494SRP54ENSOARG00000001638ENSOARG00000011629ENSOARG00000006781LOC780467ENSOARG00000016333RPL37ITGB2CTSSCSF1RC1QBSPI1C1QATYROBPLAPTM5C5AR1PTPN6C1QCATP6V1B2ATP6AP2ATP6V1C1TCIRG1ATP6V1E1ATP6V1AMMP9ENTPD5
Genes (50): TMPO, TCEA1, EXO1, ROBO3, TKTL1, CXCR4, C1QA, CLSPN, XTBD1, HHIP, HNRNPC, C1QB, C5AR1, FCER1G, CD28, ITGB2, NIPAL4, PBK, SPP1, BTAF1, MMP9, CTSS, RPH3A, CDC5L, CYBB, GTF2B, LAPTM5, PTPN6, TTK, SPI1, TYROBP, USH2A, FN1, ESCO2, CD44, TGFB1, PRPF39, RIMS2, ALCAM, ODAD2, CSF1R, CCDC39, ACTN2, AURKA, MSH6, TTN, POLE, C1QC, MELK, NDC80

Column: 12864_2021_Article_7672.nxml--Gene_2
Genes (40): CSF1R, NDC80, DNAH11, TKTL1, C1QA, MELK, HYDIN, TTR, CD44, SRP54, MLPH, PTPN6, C5AR1, C1QC, ITGB2, PBK, C1QB, TTK, ODAD2, AURKA, CCDC39, RSL24D1, LAPTM5, RPL37, HKDC1, MMP9, RIMS2, CDC5L, TEX11, SPI1, ZAP70, PCLO, CENPN, CTSS, KIF2C, ASF1B, EXO1, CNTNAP5, TYROBP, CYBB

Column: 12864_2021_Article_7672.nxml--Gene_3
Genes (42): MELK, ATP6V1E1, ATP6V1B2, AURKA, ATP6AP2, AURKB, ASF1B, USH2A, KIF2C, C1QB, CTSS, C1QA, ROBO3, PTPN6, LAPTM5, CCDC39, TCIRG1, TTN, RSL24D1, C1QC, PBK, HHIP, SRP54, MMP9, SPI1, NDC80, CSF1R, RPH3A, HKDC1, ITGB2, NIPAL4, EXO1, TKTL1, CNTNAP5, ATP6V1A, ENTPD5, ATP6V1C1, CENPN, C5AR1, TTK, TYROBP, RPL37
